Paper: PMC12055357
Source: Rummagene, which extracts columns of genes from supplementary tables. Genes are given as human symbols even where the study used another organism, and not in the table's order.

Column: EHF2-12-2367-s002.docx-0-ABCC9
Genes (9): LDB3 KCNE1 MYOZ2 SCN4B TNNC1 FLNC DES PLN BAG5

Column: EHF2-12-2367-s002.docx-0-ACTC1
Genes (9): SCN5A CACNB2 MYPN DMD PRKAG2 FXN LMNA TNNI3 KCNE2

Column: EHF2-12-2367-s002.docx-0-ACTN2
Genes (9): KCNE3 RAF1 MYBPC3 SGCD NEBL DSC2 CALR3 GLA TNNT2

Column: EHF2-12-2367-s002.docx-0-AKAP9
Genes (8): DSG2 KCNH2 TPM1 CASQ2 RBM20 GPD1L MYH6 NEXN

Column: EHF2-12-2367-s002.docx-0-ANK2
Genes (9): CAV3 RYR2 NKX2-5 ILK TCAP TTN DSP MYH7 KCNJ2

Column: EHF2-12-2367-s002.docx-0-ANKRD1
Genes (9): CRYAB MYL2 KCNQ1 SCN1B EMD TXNRD2 JPH2 PDLIM3 TGFB3

Column: EHF2-12-2367-s002.docx-0-BAG3
Genes (9): LAMP2 PKP2 SCN3B TMEM43 JUP MYL3 VCL CSRP3 EYA4
